Paper: PMC12897635
Source: Rummagene, which extracts columns of genes from supplementary tables. Genes are given as human symbols even where the study used another organism, and not in the table's order.

Column: ijms-27-01353.nxml-Table_1-Gene
Genes (37): EIF4ENIF1, HFM1, MSH5, STAG3, FANCA, SPIDR, AR, FMR1, TP63, AIRE, PIWIL3, GDF9, POLG, FIGLA, DMC1, PMM2, FSHR, NOBOX, ERCC6, WDR33, NPM2, MCMDC2, ZAR1, SYCE1, FANCM, BMP15, BRCA2, MEIOB, NR5A1, USP36, FOXL2, SULT2A1, GALT, POLR2C, MSH4, VCP, LHX8
